Paper: PMC12084562
Gene lists read by software from the paper's tables and supplementary files (Rummagene). Names were converted to human gene symbols, whatever the organism studied; row order is not kept.

Column: 41467_2025_59919_MOESM1_ESM.pdf-10-Unnamed_0
Genes (17): CHEK1, MARK1, LCK, BTK, MAPKAPK2, ABL1, CHEK2, EGFR, EPHA2, KDR, FGFR1, INSR, IRAK4, AURKA, JAK3, MAPK1, CSK

Column: 41467_2025_59919_MOESM1_ESM.pdf-10-Unnamed_1
Genes (19): NTRK1, STK3, AKT1, CSNK1A1, CSNK2A2, STK26, PRKACA, MAPK14, ROCK1, PIM2, MET, PDPK1, SGK1, CAMK2A, MYLK2, TAOK2, TEK, PAK4, MAP4K4
